Source: Rummagene, which extracts columns of genes from supplementary tables. Genes are given as human symbols even where the study used another organism, and not in the table's order.

Genes (11): CCND1, CDK4, DIO3, GLI1, GLI2, KRT10, KRT17, KRT8, MAGEA3, PTCH1, TP63
Column: Supp_TableS1.docx-0-Oligonucleotides_used_for_Real_Time_PCR
Caption: were determined as follows: N*target = 2(DCt sample-DCt calibrator). Primer sequences are listed in **Supplementary Table S1**  Supplemental data

Paper: PMC8290313
